Paper: PMC6464237
Gene lists read by software from the paper's tables and supplementary files (Rummagene). Names were converted to human gene symbols, whatever the organism studied; row order is not kept.

Column: pcbi.1006478.s005.xlsx-Foglio1-GENE
Caption: VHLdb interactors known to specifically bind pVHL regions corresponding to the most frequent mutations (**S5 Table**)  High quality pVHL interactors.List of manually curated pVHL interactors extracted from VHLdb.(XLSX)  Click here for additional data file
Genes (59): AR, NEDD8, USP20, KIF3B, BCL2L11, PRKCD, VBP1, RACK1, CARD9, ELAVL1, PSMC3, PRKCZ, AKT1, HSPA4, ZNF350, TUBA4A, PIAS4, CLU, TOP2A, FZR1, IL32, GSK3B, HDAC3, SP1, CSNK1A1, TUBB, EEF1A1, PDCD5, CCT6B, CEP68, POLR2A, RPS3, ZNF197, DGKZ, ELOC, POLR2G, TP53, HDAC2, CSNK2A1, EPAS1, ID2, PPP5C, NR2E1, KIFAP3, HIF1A, USP33, TUBA1A, AURKA, CHEK2, TCP1, UXT, DCUN1D1, E2F1, KIF3A, HDAC1, HIF1AN, PRKCI, JADE1, CCT3

Column: pcbi.1006478.s008.xlsx-Sheet3-protein; pcbi.1006478.s008.xlsx-Sheet4-protein; pcbi.1006478.s008.xlsx-Sheet5-protein
Caption: a total of 14 PTM sites distributed on all of the pVHL binding surfaces (**S8 Table**)  PTM sites of pVHL.List of mutation affecting PTM sites and their predicted phenotype effects.(XLSX)  Click here for additional data file
Genes (8): CSNK2A1, GSK3B, NEDD8, PIAS4, NEK1, CHEK2, CSNK1A1, AURKA
